Paper: PMC4407272 (part 1 of 7)
Gene lists read by software from the paper's tables and supplementary files (Rummagene). Names were converted to human gene symbols, whatever the organism studied; row order is not kept.

Column: elife06857s002.xlsx-501M_shMITF_Down-List-Ensembl_gene_id
Caption: >5400 genes up-regulated (p.adj <0.05 and log2fold change >1, Figure 3—figure supplement 1A and **Supplementary file 2**)  Related to Figure 2. Excel spread sheet of genes specifically and commonly regulated by BRG1 and MITF knockdown in 501Mel and Hermes 3A cells along with the appropriate gene ontology, see Figures S3B–D.DOI: http://dx.doi.org/10.7554/eLife.06857.020
Genes (487): ABCA9, ABCB5, ABCE1, ABHD12B, ABHD13, ACSL3, ACTL8, ADAMTS4, ADCY1, ADD2, ADGRL2, AHCTF1, AIM2, ALDH1A2, AMHR2, ANKRD27, ANKRD44, ANKRD46, ANLN, APC, APOBEC3B, APOBEC3C, APOC1, APOE, APOLD1, AQP2, AQP5, AQP6, ARHGAP19, ARHGAP28, ARHGAP31, ARHGEF28, ARHGEF39, ARID3B, ASAP1, ASIP, ASPM, ASRGL1, ATAD5, ATP10A, ATP12A, ATP13A3, ATP1A3, ATP2B3, AURKA, B3GALT1, B3GAT1, BARD1, BCAN, BCL2A1, BCOR, BHLHE41, BIRC7, BLM, BLTP3A, BNIP3L, BRCA2, BTBD10, BTBD7, C1R, C1S, C3orf85, C4orf46, C5orf22, CACNA1D, CACNA1H, CACNB4, CAMK1G, CAMKK1, CAPN3, CARNMT1, CAVIN4, CBR3, CCDC154, CCDC171, CCDC78, CCND1, CCNE2, CD274, CDC25A, CDK1, CDK2, CEACAM1, CENPF, CENPU, CEP128, CEP97, CFAP45, CFAP61, CHCHD6, CHD1, CHGA, CHRNA3, CHRNB2, CIT, CKAP2L, CLSPN, CNDP1, CNIH3, CNTFR, COL12A1, COL19A1, COL27A1, COL6A2, COL9A1, CPLX1, CRACR2A, CRY1, CSPG4, CTDSPL2, CTNNAL1, CTSV, CYB5R2, CYGB, CYP19A1, DAAM1, DCPH1, DCT, DDI2, DDN, DDX21, DENND2D, DERA, DHRS2, DMXL2, DNER, DOCK10, DOK3, DPEP1, DTNB, DYNLT2B, E2F8, ECM1, EEPD1, EGR1, EGR2, EGR3, ELFN2, EML4, EMP1, ENO2, ERBB3, ERCC6L, ERFE, ESCO1, ETS1, FADS1, FAM174B, FAM78A, FANCB, FARP2, FASTKD2, FCGR2A, FCGR2B, FEN1, FERRY3, FGF14, FIGNL1, FOXN2, FOXN3, FREM2, FRMD4B, FSTL1, FSTL4, FXYD3, GAB2, GABRA5, GABRP, GALNT12, GALNT2, GALNT3, GAPDHS, GAS7, GATA4, GBA1, GBGT1, GBX2, GCNT2, GCSAML, GDPD5, GEM, GHR, GIT2, GJA3, GK, GPC4, GPC5, GPD2, GPR158, GPR45, GREB1L, GRK3, GTSF1, GYPC, H2AZ1, HAGHL, HAPLN3, HAS2, HASPIN, HAUS2, HEG1, HELB, HELZ, HES1, HHLA2, HIPK2, HIVEP2, HJURP, HK2, HLA-DPA1, HMMR, HOXC13, HPCAL4, HPDL, HSPA12A, ICE1, IFI16, IGF1, IGSF10, IL1RAP, IL4R, INCENP, INKA1, ISG20, ITGA7, ITGAX, ITGBL1, ITK, JAG1, JAKMIP2, JAM3, KBTBD6, KCNAB2, KCNG3, KCNIP2, KCNU1, KDM1B, KIF20A, KIF4A, KLHL6, KNL1, KPNA3, KPNB1, LAMC3, LBR, LDB3, LDHA, LGALS1, LIN28B, LPAR3, LPL, LRAT, LRCH1, LRRC4B, LRRC8B, LRRN4CL, MAD2L1, MAST4, MASTL, MCM10, MCM6, MDGA1, MEIS2, MET, MFAP2, MINDY2, MITF, MKI67, MMP8, MORC1, MPZ, MRPL10, MRPS28, MYB, MYCBP2, MYH10, MYH2, MYLK, MYLK3, MYO1E, MZT1, N4BP2, N4BP3, NAP1L5, NAV1, NCAPH, NEMP2, NFIB, NFKBIZ, NGRN, NKAIN4, NPM1, NR5A2, NRG3, NTAN1, NTS, NUCKS1, NUP54, NUP58, ONECUT1, OPN5, OR2C3, OR51B4, OR51B5, ORC1, OSBPL10, P2RX7, P2RY1, PAEP, PALD1, PBRM1, PCLO, PCSK9, PDE3B, PER2, PER3, PERM1, PGAM1, PGBD5, PHACTR3, PHYHIP, PI15, PKD1L1, PKLR, PLCB2, PLCL1, PLEKHF2, PLEKHM3, PLLP, PLP1, PLSCR1, PLXNA2, PNLIPRP3, PODN, POLE2, POLQ, PPARGC1A, PPARGC1B, PPEF1, PPFIA4, PPFIBP2, PPP1R3B, PPY, PRDM7, PRELID2, PRICKLE3, PRLR, PROCR, PRSS33, PSD3, PSPC1, PTBP3, PTGDS, PTPN3, RAB27A, RAB39A, RAD51AP1, RAPGEF5, RASA3, RBM24, RBPMS2, RDH8, RFPL2, RFX7, RGS17, RGS20, RGS7, RHEBL1, RMND5A, RNF122, RORB, RPA1, RPS6KA5, RRM2, RXRG, S100A1, S100A16, SACK1D, SACK1G, SCG3, SCGB3A2, SCN3A, SCN5A, SDHAF3, SEL1L3, SELENBP1, SEMA6A, SEMA7A, SEPTIN9, SH3BP1, SH3PXD2B, SHB, SHTN1, SIPA1L2, SLC20A1, SLC25A48, SLC35D1, SLC37A2, SLC39A11, SLC43A3, SLC5A10, SLC5A4, SLC5A9, SLC7A2, SNAI2, SNAP25, SNCB, SOCS6, SOX6, SOX8, SPEF2, SPESP1, SPRR2D, SRRD, SSX2IP, ST6GAL1, STAC, STARD10, STOM, STON1, SULT1C2, SVIP, SWAP70, SYP, SYT13, SYT5, TAF4B, TAOK3, TBXAS1, TDRD3, TENT5C, TEX15, TEX30, TFEB, TGFB2, TIAM1, TIGAR, TLCD4, TM4SF19, TMCC3, TMEM135, TMEM151B, TMEM255A, TMT1B, TMX4, TNS1, TNS2, TNS3, TOE1, TP53I11, TPCN2, TRDMT1, TRERF1, TRIM51, TRIM63, TRIM9, TRPM1, TRPM6, TTC39A, TTC39B, TTPAL, TTYH2, TXNDC12, UBAP1L, UBE2B, UCN2, UCP2, UPP1, USE1, USP37, VGF, VTA1, WDFY1, WDR43, WT1, YPEL4, ZC3H11B, ZFYVE16, ZMYND8, ZNF267, ZNF281, ZNF286A, ZNF438, ZNF620, ZNF749, ZNF850, ZPLD1

Column: elife06857s002.xlsx-501M_shMITF_Down-List-Gene_name
Genes (489): ABCA9, ABCB5, ABCE1, ABHD12B, ABHD13, ACSL3, ACTL8, ADAMTS4, ADCY1, ADD2, ADGRL2, AHCTF1, AIM2, ALDH1A2, AMHR2, ANKRD27, ANKRD44, ANKRD46, ANLN, APC, APOBEC3B, APOBEC3C, APOC1, APOE, APOLD1, AQP2, AQP5, AQP6, ARHGAP19, ARHGAP28, ARHGAP31, ARHGEF28, ARHGEF39, ARID3B, ASAP1, ASIP, ASPM, ASRGL1, ATAD5, ATP10A, ATP12A, ATP13A3, ATP1A3, ATP2B3, AURKA, B3GALT1, B3GAT1, BARD1, BCAN, BCL2A1, BCOR, BHLHE41, BIRC7, BLM, BLTP3A, BNIP3L, BRCA2, BTBD10, BTBD7, C1R, C1S, C4orf46, C5orf22, CACNA1D, CACNA1H, CACNB4, CAMK1G, CAMKK1, CAPN3, CARNMT1, CAVIN4, CBR3, CCDC154, CCDC171, CCDC78, CCND1, CCNE2, CD274, CDC25A, CDK1, CDK2, CEACAM1, CENPF, CENPU, CEP128, CEP97, CFAP45, CFAP61, CHCHD6, CHD1, CHGA, CHRNA3, CHRNB2, CIT, CKAP2L, CLSPN, CNDP1, CNIH3, CNTFR, COL12A1, COL19A1, COL27A1, COL6A2, COL9A1, CPLX1, CRACR2A, CRY1, CSPG4, CTDSPL2, CTNNAL1, CTSV, CYB5R2, CYGB, CYP19A1, DAAM1, DCPH1, DCT, DDI2, DDN, DDX21, DENND2D, DERA, DHRS2, DMXL2, DNER, DOCK10, DOK3, DPEP1, DTNB, DYNLT2B, E2F8, ECM1, EEPD1, EGR1, EGR2, EGR3, ELFN2, EML4, EMP1, ENO2, ERBB3, ERCC6L, ERFE, ESCO1, ETS1, FADS1, FAM174B, FAM78A, FANCB, FARP2, FASTKD2, FCGR2A, FCGR2B, FEN1, FERRY3, FGF14, FIGNL1, FOXN2, FOXN3, FREM2, FRMD4B, FSTL1, FSTL4, FXYD3, GAB2, GABRA5, GABRP, GALNT12, GALNT2, GALNT3, GAPDHS, GAS7, GATA4, GBA1, GBGT1, GBX2, GCNT2, GCSAML, GDPD5, GEM, GHR, GIT2, GJA3, GK, GPC4, GPC5, GPD2, GPR158, GPR45, GREB1L, GRIN2B, GRK3, GTSF1, GYPC, H2AZ1, HAGHL, HAPLN3, HAS2, HASPIN, HAUS2, HEG1, HELB, HELZ, HES1, HHLA2, HIPK2, HIVEP2, HJURP, HK2, HLA-DPA1, HMMR, HOXC13, HPCAL4, HPDL, HSPA12A, ICE1, IFI16, IGF1, IGSF10, IL1RAP, IL4R, INCENP, INKA1, ISG20, ITGA7, ITGAX, ITGBL1, ITK, JAG1, JAKMIP2, JAM3, KBTBD6, KCNAB2, KCNG3, KCNIP2, KCNU1, KDM1B, KIF20A, KIF4A, KLHL6, KNL1, KPNA3, KPNB1, LAMC3, LBR, LDB3, LDHA, LGALS1, LIN28B, LOC107984876, LPAR3, LPL, LRAT, LRCH1, LRRC4B, LRRC8B, LRRN4CL, MAD2L1, MAST4, MASTL, MCM10, MCM6, MDGA1, MEIS2, MET, MFAP2, MINDY2, MITF, MKI67, MMP8, MORC1, MPZ, MRPL10, MRPS28, MYB, MYCBP2, MYH10, MYH2, MYLK, MYLK3, MYO1E, MZT1, N4BP2, N4BP3, NAP1L5, NAV1, NCAPH, NEMP2, NFIB, NFKBIZ, NGRN, NKAIN4, NOX5, NPM1, NR5A2, NRG3, NTAN1, NTS, NUCKS1, NUP54, NUP58, ONECUT1, OPN5, OR2C3, OR51B4, ORC1, OSBPL10, OTUD7B, P2RX7, P2RY1, PAEP, PALD1, PBRM1, PCLO, PCSK9, PDE3B, PER2, PER3, PERM1, PGAM1, PGBD5, PHACTR3, PHYHIP, PI15, PKD1L1, PKLR, PLCB2, PLCL1, PLEKHF2, PLEKHM3, PLLP, PLP1, PLSCR1, PLXNA2, PNLIPRP3, PODN, POLE2, POLQ, PPARGC1A, PPARGC1B, PPEF1, PPFIA4, PPFIBP2, PPP1R3B, PPY, PRDM7, PRELID2, PRICKLE3, PRLR, PROCR, PRSS33, PSD3, PSPC1, PTBP3, PTGDS, PTPN3, RAB27A, RAB39A, RAD51AP1, RAPGEF5, RASA3, RBM24, RBPMS2, RDH8, RFPL2, RFX7, RGS17, RGS20, RGS7, RHEBL1, RMND5A, RNF122, RORB, RPA1, RPS6KA5, RRM2, RXRG, S100A1, S100A16, SACK1D, SACK1G, SCG3, SCGB3A2, SCN3A, SCN5A, SDHAF3, SEL1L3, SELENBP1, SEMA6A, SEMA7A, SEPTIN9, SH3BP1, SH3PXD2B, SHB, SHTN1, SIPA1L2, SLC20A1, SLC25A48, SLC35D1, SLC37A2, SLC39A11, SLC43A3, SLC5A10, SLC5A4, SLC5A9, SLC7A2, SNAI2, SNAP25, SNCB, SOCS6, SOX6, SOX8, SPEF2, SPESP1, SPRR2D, SRRD, SSX2IP, ST6GAL1, STAC, STARD10, STOM, STON1, SULT1C2, SVIP, SWAP70, SYP, SYT13, SYT5, TAF4B, TAOK3, TBXAS1, TDRD3, TENT5C, TEX15, TEX30, TFEB, TGFB2, TIAM1, TIGAR, TLCD4, TM4SF19, TMCC3, TMEM135, TMEM151B, TMEM255A, TMT1B, TMX4, TNS1, TNS2, TNS3, TOE1, TP53I11, TPCN2, TRDMT1, TRERF1, TRIM51, TRIM63, TRIM9, TRPM1, TRPM6, TTC39A, TTC39B, TTPAL, TTYH2, TXNDC12, UBAP1L, UBE2B, UCN2, UCP2, UPP1, USE1, USP37, VGF, VTA1, WDFY1, WDR43, WT1, YPEL4, ZC3H11B, ZFYVE16, ZMYND8, ZNF267, ZNF281, ZNF286A, ZNF438, ZNF620, ZNF749, ZNF850, ZPLD1

Column: elife06857s002.xlsx-501M_shMITF_Up-List-Ensembl_gene_id
Genes (621): A2M, A4GALT, ABCA3, ABCB1, ABCB4, ABCD2, ABCG4, ABHD2, ABHD4, ABHD8, ABTB3, ACAD10, ACTG2, ACTN1, ACTN4, ADAM19, ADAMTS8, ADAP1, ADRA2C, AHNAK, AHR, AJAP1, AKTIP, ALCAM, ALS2CL, AMACR, AMOTL2, AMT, ANKEF1, ANKRD1, ANTXR2, ANXA1, AOPEP, APCDD1, ARAP2, ARHGEF3, ARL4C, ARRDC3, ARTN, ASB2, ASIC3, ASPNAT, ATP10D, ATP13A2, ATP6V0E2, AXIN2, AXL, B3GALT4, B3GNT7, BASP1, BCAT2, BCL6, BCL9L, BDNF, BIK, BMAL2, BMF, BMPR2, BOK, C11orf68, C1QTNF1, C1QTNF3, C1orf115, C3orf70, C4orf54, CACFD1, CADPS, CALCOCO1, CAPS, CASS4, CASZ1, CAV1, CAV2, CBX7, CBY1, CCDC110, CCDC157, CCDC191, CCDC30, CCDC92, CCL2, CCM2, CCN1, CCN2, CCN3, CD101, CD79A, CDK15, CDK6, CDKN2B, CDS1, CEBPD, CELSR3, CEMIP, CEMIP2, CEP19, CFAP263, CHD5, CHL1, CHMP1B, CHPF, CLIP4, CNR1, COL13A1, COL16A1, COL1A1, COL22A1, COL9A3, COLEC11, COLGALT2, CPA4, CRIM1, CRIP2, CRIPTO, CROT, CRYBG1, CRYM, CSRNP3, CTNNA2, CTSB, CTXN1, CTXND1, CXADR, CXCL14, CXCL8, CYFIP2, CYP1A1, CYP39A1, CYTH2, DACT1, DAP, DCBLD1, DCHS2, DDA1, DDAH1, DDR1, DENND6B, DKK1, DKK4, DLX2, DMTN, DOK6, DUSP8, DYNLRB1, DYRK1B, E2F5, EDARADD, EDIL3, EFCAB12, EGLN3, EHD2, ENO3, ENPP2, ENTREP1, EPB41L4A, ERICH2, ETNPPL, EVA1C, EVI5L, EVX1, EXPH5, FAM135B, FAM171B, FAM178B, FAM184A, FAM222A, FAM227A, FAM229A, FAT4, FBLIM1, FBXO2, FGF1, FIBCD1, FLRT3, FOSL1, FOXP2, FRAS1, FRG2C, FUCA1, FURIN, FUT3, FZD7, GABRG3, GAD1, GADD45B, GBP1, GFPT2, GLI3, GLIS2, GLRB, GNAI1, GNAL, GNG11, GNG7, GOLGA7B, GPD1L, GPR155, GPR55, GPRC5B, GREM2, GXYLT2, GZMA, H1-2, H2AC11, H2AC6, H2BC12, H2BC21, H2BC5, H4C8, HABP4, HAP1, HCN2, HDAC9, HEY2, HID1, HMGCS2, HOXB2, HOXB8, HOXC8, HS3ST1, HS3ST2, HSPA1A, HSPA1B, HTN1, HTR2C, HUNK, HYDIN, ID1, ID2, ID3, ID4, IDUA, IFI30, IGFBP5, IGFN1, IGIP, IGLON5, IL10, IL11, IL16, IL17RD, IL24, INA, INKA2, INPP5J, IQCK, IRAK2, ITGA1, ITGA10, ITGA3, ITGB5, ITM2A, ITPR1, ITPR2, JAM2, JHY, JUN, JUND, JUP, KATNAL1, KCNJ2, KCNS3, KCTD11, KCTD13, KIF26B, KIF27, KIFAP3, KLC3, KLF5, KLHL7, KRCC1, KRT23, KRT80, KRTAP19-5, KRTAP2-3, KRTAP22-2, LDB2, LEF1, LFNG, LGALS3BP, LHFPL6, LHX4, LIAT1, LIF, LIX1, LLGL2, LMNTD2, LMO2, LMO4, LONRF1, LRFN3, LRP2, LRRC2, LRRC27, LRRC55, LRRC56, LRRC63, LRRC7, LRRC73, LRRIQ1, LRRN3, LSAMP, LTBP1, LURAP1L, LYRM9, LYZ, MACROD2, MAGEA8, MAL2, MALT1, MAMLD1, MAN1A1, MANBA, MAP1A, MAP2, MAPK4, MAPK8IP2, MAPRE3, MARCHF2, MARCHF8, MATCAP2, MATN2, MATN3, MCOLN3, MEGF9, MFSD12, MFSD6, MICAL2, MIMS2, MISP, MKRN3, MLKL, MPP7, MPPED2, MRAS, MSRB2, MTARC1, MTHFSD, MUC7, MYH9, MYLIP, MYO1D, MYO6, MYOF, MYOM1, MYORG, MYOZ1, NANOS1, NBEA, NDST3, NEK11, NEXN, NFATC2, NFATC4, NFE2L3, NKD1, NLRC5, NMI, NMNAT2, NMRK1, NOXA1, NPDC1, NPPC, NPTX1, NQO1, NR1H2, NR2F1, NR4A2, NRCAM, NRP1, NTN4, NUDT4, NUDT4B, OGDHL, OLFML2A, OMG, OPN3, OSBPL7, OSCP1, OTUD7A, OTULINL, PACS1, PALMD, PAM, PAQR5, PAQR9, PARD3B, PARD6A, PATJ, PBXIP1, PCDH7, PCDHGA6, PCDHGA8, PCED1B, PCSK4, PCYOX1L, PCYT1B, PDE5A, PDE7B, PDGFA, PDGFB, PDGFC, PDGFD, PDLIM2, PDP1, PEX6, PHETA1, PHLDB2, PIGZ, PIK3R2, PILRB, PIP5K1C, PITPNC1, PKHD1, PKIB, PLA2G4A, PLCD3, PLCH1, PLEKHF1, PLEKHG5, PLPPR2, PLXNB1, PLXNB2, PMEPA1, PPFIBP1, PPP2R2B, PRDM1, PRKCZ, PRRT1, PRSS23, PRSS56, PTCH1, PTF1A, PTGER4, PTGS2, PTPRZ1, PTX3, RAB36, RAB3B, RAB3C, RAB4B, RAG1, RASGRF1, RASGRF2, RASGRP1, RASL11A, RBMS3, RBP1, RDH10, RECQL5, RERE, RETREG1, RGS14, RIN2, RNF217, RNF43, ROPN1L, RSPH1, RSPH3, RTN4RL1, RUNDC3B, RUNX2, S100A4, SAGE1, SAMD12, SAMD15, SAMD5, SBK1, SCARA5, SDC2, SDSL, SEC31B, SEMA3B, SEMA3D, SEPTIN4, SERGEF, SERPINB2, SERPINE1, SEZ6L, SHC4, SIDT2, SKIDA1, SLC12A1, SLC16A2, SLC16A4, SLC16A8, SLC1A3, SLC1A5, SLC22A5, SLC24A4, SLC25A27, SLC2A1, SLC2A10, SLC2A11, SLC2A8, SLC35F1, SLC7A11, SLC7A8, SLC9A3, SLIT2, SLITRK6, SMAD3, SMCO2, SMIM3, SMPD1, SMURF2, SNPH, SNTB1, SNX15, SOBP, SOCS1, SOCS2, SOHLH1, SORBS2, SOSTDC1, SOX4, SP5, SP6, SPACA6, SPACA9, SPATA17, SPATA24, SPATA7, SPOCD1, SPOCK1, SPRY3, SPRY4, SPRYD3, SRARP, SSBP2, SSH1, STYXL1, SYNE3, SYNPO2, TAGLN, TBC1D17, TBC1D19, TBC1D30, TBC1D8, TBCEL, TBX2, TCHH, TCTN1, TDO2, TEC, TEKTIP1, TENM1, TFAP2C, TFPI, TGFBI, TINAGL1, TLE4, TMED4, TMEM132B, TMEM132C, TMEM158, TMEM163, TMEM178B, TMEM47, TMEM74B, TMEM80, TMEM86A, TMEM8B, TMT1A, TNC, TNFAIP1, TNFRSF11B, TNFRSF12A, TNFRSF25, TPD52L1, TPRG1L, TRAF1, TRAPPC3L, TRAPPC9, TRIM48, TRIML2, TSC22D1, TSHZ2, TSNAXIP1, TSPAN12, TTLL1, TUBA1A, TUBB2B, ULBP1, ULK1, USP40, USP53, VASN, VEGFC, VGLL3, VIPR1, VMAC, WDR19, WWC3, WWOX, ZAP70, ZBTB4, ZCWPW1, ZDHHC1, ZDHHC14, ZDHHC23, ZEB1, ZFHX2, ZMIZ2, ZNF135, ZNF165, ZNF177, ZNF208, ZNF280D, ZNF385A, ZNF385C, ZNF433, ZNF506, ZNF558, ZNF560, ZNF577, ZNF600, ZNF606, ZNF862, ZNRF3, ZYX

Column: elife06857s002.xlsx-501M_shMITF_Up-List-Gene_name
Genes (622): A2M, A4GALT, ABCA3, ABCB1, ABCB4, ABCD2, ABCG4, ABHD2, ABHD4, ABHD8, ABTB3, ACAD10, ACTG2, ACTN1, ACTN4, ADAM19, ADAMTS8, ADAP1, ADRA2C, AHNAK, AHR, AJAP1, AKTIP, ALCAM, ALS2CL, AMACR, AMOTL2, AMT, ANKEF1, ANKRD1, ANTXR2, ANXA1, AOPEP, APCDD1, ARAP2, ARHGEF3, ARL4C, ARRDC3, ARTN, ASB2, ASIC3, ASPNAT, ATP10D, ATP13A2, ATP6V0E2, AXIN2, AXL, B3GALT4, B3GNT7, BASP1, BCAT2, BCL6, BCL9L, BDNF, BIK, BMAL2, BMF, BMPR2, BOK, C11orf68, C1QTNF1, C1QTNF3, C1orf115, C2orf15, C2orf81, C3orf70, CACFD1, CADPS, CALCOCO1, CAPS, CASS4, CASZ1, CAV1, CAV2, CBX7, CBY1, CCDC110, CCDC157, CCDC191, CCDC30, CCDC92, CCL2, CCM2, CCN1, CCN2, CD101, CD79A, CDK15, CDK6, CDKN2B, CDS1, CEBPD, CELSR3, CEMIP, CEMIP2, CEP19, CFAP206, CFAP263, CHD5, CHL1, CHMP1B, CHPF, CLIP4, CNR1, COL13A1, COL16A1, COL1A1, COL22A1, COL9A3, COLEC11, COLGALT2, CPA4, CRIM1, CRIP2, CRIPTO, CROT, CRYM, CSRNP3, CTNNA2, CTSB, CTXN1, CXADR, CXCL14, CXCL8, CYFIP2, CYP1A1, CYP39A1, CYTH2, DACH1, DACT1, DAP, DCBLD1, DCHS2, DDA1, DDAH1, DDR1, DENND6B, DKK1, DKK4, DLX2, DMTN, DOK6, DUSP8, DYNLRB1, DYRK1B, E2F5, EDARADD, EDIL3, EFCAB12, EGLN3, EHD2, ENO3, ENPP2, ENTREP1, EPB41L4A, ETNPPL, EVA1C, EVI5L, EVX1, EXPH5, FAM135B, FAM171B, FAM178B, FAM184A, FAM222A, FAM227A, FAT4, FBLIM1, FBXO2, FGF1, FIBCD1, FLRT3, FOSL1, FOXP2, FRAS1, FRG2C, FUCA1, FURIN, FUT3, FZD7, GABRG3, GAD1, GADD45B, GBP1, GFPT2, GLI3, GLIS2, GLRB, GNAI1, GNAL, GNG11, GNG7, GOLGA7B, GPD1L, GPR155, GPR55, GPRC5B, GREM2, GXYLT2, GZMA, H1-2, H2AC11, H2AC6, H2BC12, H2BC21, H2BC5, H3C6, H4C8, HABP4, HAP1, HCN2, HDAC9, HEY2, HID1, HMGCS2, HOMEZ, HOXB2, HOXB8, HOXC8, HS3ST1, HS3ST2, HSPA1A, HSPA1B, HTN1, HTR2C, HUNK, HYDIN, ID1, ID2, ID3, ID4, IDUA, IFI30, IGFBP5, IGFN1, IGIP, IGLON5, IL10, IL11, IL16, IL17RD, IL24, INA, INKA2, INPP5J, IQCK, IRAK2, ITGA1, ITGA10, ITGA3, ITGB5, ITM2A, ITPR1, ITPR2, JAM2, JHY, JUN, JUND, JUP, KATNAL1, KCNJ2, KCNS3, KCTD11, KCTD13, KIF26B, KIF27, KIFAP3, KLC3, KLF5, KLHL7, KRCC1, KRT23, KRT80, KRTAP19-5, KRTAP2-3, KRTAP22-2, LDB2, LEF1, LFNG, LGALS3BP, LHFPL6, LHX4, LIAT1, LIF, LIX1, LLGL2, LMNTD2, LMO2, LMO4, LONRF1, LRFN3, LRP2, LRRC2, LRRC27, LRRC55, LRRC56, LRRC63, LRRC7, LRRC73, LRRIQ1, LRRN3, LSAMP, LTBP1, LURAP1L, LYRM9, LYZ, MACROD2, MAGEA8, MAL2, MALT1, MAMLD1, MAN1A1, MANBA, MAP1A, MAP2, MAPK4, MAPK8IP2, MAPRE3, MARCHF2, MARCHF8, MATCAP2, MATN2, MATN3, MCOLN3, MEGF9, MFSD12, MFSD6, MICAL2, MIMS2, MISP, MKRN3, MLKL, MPP7, MPPED2, MRAS, MSRB2, MTARC1, MTHFSD, MUC7, MYH9, MYLIP, MYO1D, MYO6, MYOF, MYOM1, MYORG, MYOZ1, NANOS1, NBEA, NDST3, NEK11, NEXN, NFATC2, NFATC4, NFE2L3, NKD1, NLRC5, NMI, NMNAT2, NMRK1, NOXA1, NPDC1, NPPC, NPTX1, NQO1, NR1H2, NR2F1, NR4A2, NRCAM, NRP1, NTN4, NUDT4, NUDT4B, OGDHL, OLFML2A, OMG, OPN3, OSBPL7, OSCP1, OTUD7A, OTULINL, PACS1, PALMD, PAM, PAQR5, PAQR9, PARD3B, PARD6A, PATJ, PBXIP1, PCDH7, PCDHGA6, PCDHGA8, PCED1B, PCSK4, PCYOX1L, PCYT1B, PDE5A, PDE7B, PDGFA, PDGFB, PDGFC, PDGFD, PDLIM2, PDP1, PEX6, PHETA1, PHLDB2, PIGZ, PIK3R2, PILRB, PIP5K1C, PITPNC1, PKHD1, PKIB, PLA2G4A, PLCD3, PLCH1, PLEKHF1, PLEKHG5, PLPPR2, PLXNB1, PLXNB2, PMEPA1, PPFIBP1, PPP2R2B, PRAG1, PRDM1, PRKCZ, PRRT1, PRSS23, PTCH1, PTF1A, PTGER4, PTGS2, PTPRZ1, PTX3, RAB36, RAB3B, RAB3C, RAB4B, RAG1, RASGRF1, RASGRF2, RASGRP1, RASL11A, RBMS3, RBP1, RDH10, RECQL5, RERE, RETREG1, RGS14, RIN2, RNF217, RNF43, ROPN1L, RSPH1, RSPH3, RTN4RL1, RUNDC3B, RUNX2, S100A4, SAGE1, SAMD12, SAMD15, SAMD5, SBK1, SCARA5, SDC2, SDSL, SEC31B, SEMA3B, SEMA3D, SEPTIN4, SERGEF, SERPINB2, SERPINE1, SEZ6L, SHC4, SIDT2, SKIDA1, SLC12A1, SLC16A2, SLC16A4, SLC16A8, SLC1A3, SLC1A5, SLC22A5, SLC24A4, SLC25A27, SLC2A1, SLC2A10, SLC2A11, SLC2A8, SLC35F1, SLC7A11, SLC7A8, SLC9A3, SLIT2, SLITRK6, SMAD3, SMCO2, SMIM3, SMPD1, SMURF2, SNPH, SNTB1, SNX15, SOBP, SOCS1, SOCS2, SOHLH1, SORBS2, SOSTDC1, SOX4, SP5, SP6, SPACA6, SPACA9, SPATA17, SPATA24, SPATA7, SPOCD1, SPOCK1, SPRY3, SPRY4, SPRYD3, SRARP, SSBP2, SSH1, STYXL1, SYNE3, SYNPO2, TAGLN, TBC1D17, TBC1D19, TBC1D30, TBC1D8, TBCEL, TBX2, TCHH, TCTN1, TDO2, TEC, TEKTIP1, TENM1, TFAP2C, TFPI, TGFBI, TINAGL1, TLE4, TMED4, TMEM132B, TMEM132C, TMEM158, TMEM163, TMEM178B, TMEM47, TMEM74B, TMEM80, TMEM86A, TMEM8B, TMT1A, TNC, TNFAIP1, TNFRSF11B, TNFRSF12A, TNFRSF25, TPD52L1, TPRG1L, TRAF1, TRAPPC3L, TRAPPC9, TRIM48, TRIML2, TSC22D1, TSHZ2, TSNAXIP1, TSPAN12, TTLL1, TUBA1A, TUBB2B, ULBP1, ULK1, USP40, USP53, VASN, VEGFC, VGLL3, VIPR1, VMAC, WDR19, WWC3, WWOX, ZAP70, ZBTB4, ZCWPW1, ZDHHC1, ZDHHC14, ZDHHC23, ZEB1, ZFHX2, ZMIZ2, ZNF135, ZNF165, ZNF177, ZNF208, ZNF280D, ZNF385A, ZNF385C, ZNF433, ZNF506, ZNF540, ZNF558, ZNF560, ZNF577, ZNF600, ZNF606, ZNF862, ZNRF3, ZYX

Column: elife06857s002.xlsx-501M_BRG1-MITF_ComDown-List-Ensembl_gene_id
Genes (293): ABCA9, ABHD12B, ACSL3, ADAMTS4, ADD2, AIM2, AMHR2, ANKRD44, ANLN, APC, APOBEC3C, APOC1, APOE, APOLD1, AQP2, AQP5, AQP6, ARHGAP28, ARHGAP31, ARHGEF39, ASIP, ASPM, ATP10A, ATP1A3, ATP2B3, AURKA, B3GALT1, BCAN, BCL2A1, BCOR, BHLHE41, BIRC7, BLTP3A, BNIP3L, BTBD10, C1R, C1S, C3orf85, C5orf22, CACNA1D, CACNA1H, CAMK1G, CAMKK1, CAPN3, CAVIN4, CBR3, CCDC171, CCDC78, CCND1, CDK2, CEACAM1, CENPF, CENPU, CEP128, CEP97, CFAP45, CFAP61, CHCHD6, CHGA, CHRNA3, CIT, CKAP2L, CNIH3, CNTFR, COL19A1, COL6A2, CSPG4, CTSV, CYGB, CYP19A1, DCT, DDI2, DENND2D, DMXL2, DNER, DOCK10, DPEP1, DTNB, E2F8, ECM1, EGR2, EGR3, ELFN2, ENO2, ERBB3, ERCC6L, ERFE, ETS1, FADS1, FAM174B, FARP2, FASTKD2, FCGR2A, FCGR2B, FEN1, FRMD4B, FSTL1, FSTL4, GABRP, GALNT12, GALNT2, GALNT3, GAPDHS, GAS7, GATA4, GBA1, GBGT1, GCSAML, GDPD5, GEM, GHR, GK, GPC4, GPC5, GPD2, GRK3, GYPC, HAGHL, HAS2, HASPIN, HEG1, HELZ, HIPK2, HJURP, HLA-DPA1, HMMR, HPCAL4, HSPA12A, IFI16, IL1RAP, INCENP, INKA1, ISG20, ITGA7, ITGAX, ITGBL1, ITK, JAG1, JAKMIP2, KCNAB2, KCNIP2, KCNU1, KIF4A, KLHL6, KNL1, LAMC3, LDB3, LGALS1, LPL, LRAT, LRCH1, LRRC4B, LRRN4CL, MAST4, MCM6, MDGA1, MEIS2, MET, MFAP2, MINDY2, MITF, MKI67, MORC1, MPZ, MRPS28, MYH10, MYLK3, MYO1E, NAP1L5, NAV1, NCAPH, NEMP2, NFIB, NKAIN4, NR5A2, NRG3, NTS, NUCKS1, ONECUT1, OPN5, OR2C3, OSBPL10, P2RX7, PAEP, PALD1, PBRM1, PCSK9, PDE3B, PER3, PERM1, PGBD5, PHYHIP, PI15, PKLR, PLCB2, PLCL1, PLP1, PLSCR1, PLXNA2, PNLIPRP3, PODN, POLQ, PPARGC1A, PPARGC1B, PPEF1, PPFIA4, PPFIBP2, PPP1R3B, PPY, PRDM7, PRICKLE3, PRLR, PROCR, PRSS33, PTGDS, PTPN3, RAB27A, RAD51AP1, RAPGEF5, RASA3, RBPMS2, RDH8, RFPL2, RGS17, RGS20, RGS7, RHEBL1, RORB, RPA1, RPS6KA5, S100A1, S100A16, SACK1G, SCN5A, SEL1L3, SELENBP1, SEMA6A, SEMA7A, SEPTIN9, SH3PXD2B, SHTN1, SIPA1L2, SLC25A48, SLC37A2, SLC39A11, SLC43A3, SLC5A10, SLC5A4, SLC7A2, SNAI2, SNCB, SOX6, SOX8, SPESP1, ST6GAL1, STAC, STARD10, STOM, STON1, SULT1C2, SWAP70, SYP, SYT5, TAOK3, TDRD3, TENT5C, TEX30, TFEB, TGFB2, TLCD4, TMCC3, TMEM135, TMEM255A, TMT1B, TMX4, TNS1, TNS2, TNS3, TP53I11, TPCN2, TRIM63, TRPM1, TTC39B, TTYH2, UCN2, UCP2, VGF, YPEL4, ZC3H11B, ZFYVE16, ZNF438, ZNF749, ZPLD1

Column: elife06857s002.xlsx-501M_BRG1-MITF_ComDown-List-Gene_name
Genes (295): ABCA9, ABHD12B, ACSL3, ADAMTS4, ADD2, AIM2, AMHR2, ANKRD44, ANLN, APC, APOBEC3C, APOC1, APOE, APOLD1, AQP2, AQP5, AQP6, ARHGAP28, ARHGAP31, ARHGEF39, ASIP, ASPM, ATP10A, ATP1A3, ATP2B3, AURKA, B3GALT1, BCAN, BCL2A1, BCOR, BHLHE41, BIRC7, BLTP3A, BNIP3L, BTBD10, C1R, C1S, C5orf22, CACNA1D, CACNA1H, CAMK1G, CAMKK1, CAPN3, CAVIN4, CBR3, CCDC171, CCDC78, CCND1, CDK2, CEACAM1, CENPF, CENPU, CEP128, CEP97, CFAP45, CFAP61, CHCHD6, CHGA, CHRNA3, CIT, CKAP2L, CNIH3, CNTFR, COL19A1, COL6A2, CSPG4, CTSV, CYGB, CYP19A1, DCT, DDI2, DENND2D, DMXL2, DNER, DOCK10, DPEP1, DTNB, E2F8, ECM1, EGR2, EGR3, ELFN2, ENO2, ERBB3, ERCC6L, ERFE, ETS1, FADS1, FAM174B, FARP2, FASTKD2, FCGR2A, FCGR2B, FEN1, FRMD4B, FSTL1, FSTL4, GABRP, GALNT12, GALNT2, GALNT3, GAPDHS, GAS7, GATA4, GBA1, GBGT1, GCSAML, GDPD5, GEM, GHR, GK, GPC4, GPC5, GPD2, GRIN2B, GRK3, GYPC, HAGHL, HAS2, HASPIN, HEG1, HELZ, HIPK2, HJURP, HLA-DPA1, HMMR, HPCAL4, HSPA12A, IFI16, IL1RAP, INCENP, INKA1, ISG20, ITGA7, ITGAX, ITGBL1, ITK, JAG1, JAKMIP2, KCNAB2, KCNIP2, KCNU1, KIF4A, KLHL6, KNL1, LAMC3, LDB3, LGALS1, LPL, LRAT, LRCH1, LRRC4B, LRRN4CL, MAST4, MCM6, MDGA1, MEIS2, MET, MFAP2, MINDY2, MITF, MKI67, MORC1, MPZ, MRPS28, MYH10, MYLK3, MYO1E, NAP1L5, NAV1, NCAPH, NEMP2, NFIB, NKAIN4, NOX5, NR5A2, NRG3, NTS, NUCKS1, ONECUT1, OPN5, OR2C3, OSBPL10, P2RX7, PAEP, PALD1, PBRM1, PCSK9, PDE3B, PER3, PERM1, PGBD5, PHYHIP, PI15, PKLR, PLCB2, PLCL1, PLP1, PLSCR1, PLXNA2, PNLIPRP3, PODN, POLQ, PPARGC1A, PPARGC1B, PPEF1, PPFIA4, PPFIBP2, PPP1R3B, PPY, PRDM7, PRICKLE3, PRLR, PROCR, PRSS33, PTGDS, PTPN3, RAB27A, RAD51AP1, RAPGEF5, RASA3, RBPMS2, RDH8, RFPL2, RGS17, RGS20, RGS7, RHEBL1, RORB, RPA1, RPS6KA5, RRM2, S100A1, S100A16, SACK1G, SCN5A, SEL1L3, SELENBP1, SEMA6A, SEMA7A, SEPTIN9, SH3PXD2B, SHTN1, SIPA1L2, SLC25A48, SLC37A2, SLC39A11, SLC43A3, SLC5A10, SLC5A4, SLC7A2, SNAI2, SNCB, SOX6, SOX8, SPESP1, ST6GAL1, STAC, STARD10, STOM, STON1, SULT1C2, SWAP70, SYP, SYT5, TAOK3, TDRD3, TENT5C, TEX30, TFEB, TGFB2, TLCD4, TMCC3, TMEM135, TMEM255A, TMT1B, TMX4, TNS1, TNS2, TNS3, TP53I11, TPCN2, TRIM63, TRPM1, TTC39B, TTYH2, UCN2, UCP2, VGF, YPEL4, ZC3H11B, ZFYVE16, ZNF438, ZNF749, ZPLD1

Column: elife06857s002.xlsx-501M_BRG1-MITF_ComUP-List-Ensembl_gene_id
Genes (211): ABCB1, ABHD8, ACTG2, ACTN1, ADAM19, AJAP1, ALCAM, AMOTL2, ANKRD1, ANTXR2, ANXA1, ARAP2, ARRDC3, ARTN, ATP10D, AXL, BCL9L, BDNF, C11orf68, CASS4, CAV2, CCN1, CCN2, CD101, CDK15, CDK6, CDKN2B, CLIP4, CNR1, COL13A1, COL16A1, COL1A1, COLEC11, CPA4, CRIM1, CRYBG1, CSRNP3, CTNNA2, CXCL8, CYP1A1, DACT1, DDA1, DDAH1, DDR1, DKK1, DUSP8, DYNLRB1, EDIL3, EPB41L4A, FAM171B, FAM222A, FAT4, FGF1, FLRT3, FOSL1, FRAS1, FRG2C, FURIN, FUT3, GAD1, GADD45B, GBP1, GLI3, GLIS2, GLRB, GNG11, GOLGA7B, GPR55, GZMA, HMGCS2, HOXB2, HOXB8, HS3ST2, HTN1, HUNK, HYDIN, ID1, ID2, ID3, ID4, IL24, INA, IRAK2, ITGA10, JAM2, JUN, JUND, KCTD13, KIF26B, KLF5, KRT80, KRTAP19-5, KRTAP2-3, LEF1, LIF, LMO2, LRP2, LRRC63, LRRC7, LRRN3, LURAP1L, LYZ, MAGEA8, MAL2, MALT1, MAP2, MARCHF8, MKRN3, MTARC1, MUC7, MYOM1, NDST3, NFATC2, NKD1, NR1H2, NR2F1, NR4A2, NRP1, NTN4, NUDT4, PAQR5, PAQR9, PARD3B, PARD6A, PCDH7, PDGFA, PDGFB, PDGFC, PDP1, PHETA1, PHLDB2, PIK3R2, PIP5K1C, PKHD1, PLPPR2, PMEPA1, PRSS23, PTCH1, PTGER4, PTPRZ1, PTX3, RAG1, RASGRP1, RASL11A, RBMS3, RBP1, RDH10, RETREG1, RIN2, RNF43, S100A4, SAGE1, SAMD12, SAMD5, SDC2, SEMA3B, SERPINB2, SERPINE1, SLC1A3, SLC1A5, SLC22A5, SLC2A8, SLC35F1, SLC7A8, SLIT2, SLITRK6, SMURF2, SNPH, SNX15, SOCS1, SOCS2, SOHLH1, SP5, SPACA6, SPATA17, SPRY4, TAGLN, TBC1D30, TCHH, TEC, TGFBI, TINAGL1, TMEM132B, TMEM158, TMEM178B, TMEM47, TNC, TNFAIP1, TNFRSF11B, TNFRSF12A, TPD52L1, TPRG1L, TRAF1, TRIML2, TSC22D1, TSPAN12, VEGFC, VGLL3, ZCWPW1, ZDHHC14, ZEB1, ZNF135, ZNF165, ZNF177, ZNF208, ZNF433, ZNF506, ZNF560, ZNF600, ZNF606, ZYX

Column: elife06857s002.xlsx-501M_BRG1-MITF_ComUP-List-Gene_name
Genes (213): ABCB1, ABHD8, ACTG2, ACTN1, ADAM19, AJAP1, ALCAM, AMOTL2, ANKRD1, ANTXR2, ANXA1, ARAP2, ARRDC3, ARTN, ATP10D, AXL, BCL9L, BDNF, C11orf68, C2orf15, CASS4, CAV2, CCN1, CCN2, CD101, CDK15, CDK6, CDKN2B, CLIP4, CNR1, COL13A1, COL16A1, COL1A1, COLEC11, CPA4, CRIM1, CSRNP3, CTNNA2, CXCL8, CYP1A1, DACT1, DDA1, DDAH1, DDR1, DKK1, DUSP8, DYNLRB1, EDIL3, EPB41L4A, FAM171B, FAM222A, FAT4, FGF1, FLRT3, FOSL1, FRAS1, FRG2C, FURIN, FUT3, GAD1, GADD45B, GBP1, GLI3, GLIS2, GLRB, GNG11, GOLGA7B, GPR55, GZMA, HMGCS2, HOXB2, HOXB8, HS3ST2, HTN1, HUNK, HYDIN, ID1, ID2, ID3, ID4, IL24, INA, IRAK2, ITGA10, JAM2, JUN, JUND, KCTD13, KIF26B, KLF5, KRT80, KRTAP19-5, KRTAP2-3, LEF1, LIF, LMO2, LRP2, LRRC63, LRRC7, LRRN3, LURAP1L, LYZ, MAGEA8, MAL2, MALT1, MAP2, MARCHF8, MKRN3, MTARC1, MUC7, MYOM1, NDST3, NFATC2, NKD1, NR1H2, NR2F1, NR4A2, NRP1, NTN4, NUDT4, PAQR5, PAQR9, PARD3B, PARD6A, PCDH7, PDGFA, PDGFB, PDGFC, PDP1, PHETA1, PHLDB2, PIK3R2, PIP5K1C, PKHD1, PLPPR2, PMEPA1, PRAG1, PRSS23, PTCH1, PTGER4, PTPRZ1, PTX3, RAG1, RASGRP1, RASL11A, RBMS3, RBP1, RDH10, RETREG1, RIN2, RNF43, S100A4, SAGE1, SAMD12, SAMD5, SDC2, SEMA3B, SERPINB2, SERPINE1, SLC1A3, SLC1A5, SLC22A5, SLC2A8, SLC35F1, SLC7A8, SLIT2, SLITRK6, SMURF2, SNPH, SNX15, SOCS1, SOCS2, SOHLH1, SP5, SPACA6, SPATA17, SPRY4, TAGLN, TBC1D30, TCHH, TEC, TGFBI, TINAGL1, TMEM132B, TMEM158, TMEM178B, TMEM47, TNC, TNFAIP1, TNFRSF11B, TNFRSF12A, TPD52L1, TPRG1L, TRAF1, TRIML2, TSC22D1, TSPAN12, VEGFC, VGLL3, ZCWPW1, ZDHHC14, ZEB1, ZNF135, ZNF165, ZNF177, ZNF208, ZNF433, ZNF506, ZNF540, ZNF560, ZNF600, ZNF606, ZYX

Column: elife06857s002.xlsx-Hermes_shBRG1_Down-List-Ensembl_gene_id
Genes (462): ABCA12, ABHD10, ACBD7, ACOT12, ACP3, ACP5, ACSL5, ADAMTS2, ADORA1, ADSS1, ADSS2, AEBP1, AIDA, AIF1L, AIM2, ALDH1B1, ALDH2, ALS2CL, ANKRD46, ANKUB1, ANXA13, APOBEC2, APOC1, APOE, APOLD1, ARHGAP31, ARHGDIB, ASAH1, ASB1, ASGR1, ASIC4, ASIP, ASRGL1, ATP1A3, ATP1B1, ATP6V1C1, AZGP1, B4GALT6, BBS12, BCAN, BCAS1, BCL2, BEST1, BHLHE41, BIRC7, BPGM, BTK, C11orf96, C16orf95, C1S, C1orf116, C4orf54, C5orf22, C9, CA14, CAMKK1, CAPN11, CAPN3, CAPZA1, CASP1, CCDC171, CCDC62, CCNA2, CD4, CD46, CD79B, CD84, CDC25C, CDC42EP3, CDC6, CDCA8, CDK6, CEACAM1, CEACAM21, CENPN, CHRM1, CHRNA1, CHSY3, CISD2, CKAP2L, CKS1B, CLCN4, CLDN14, CLN6, CLOCK, CNTFR, CNTNAP3, COL17A1, COL24A1, COL6A3, CORO2B, CPB2, CPN1, CPXM1, CPXM2, CRACR2B, CSMD1, CTH, CTHRC1, CTSS, CYB5R2, CYP4F11, DACT3, DAPL1, DBF4, DCAF12L1, DCT, DDIAS, DEFB126, DENND2D, DEPDC1, DEPDC1B, DERL3, DGCR6, DGKG, DHRSX, DICER1, DIPK1A, DIPK1C, DISC1, DLL3, DMXL2, DNAJB11, DNAJC3, DNASE2B, DRP2, EFCC1, EGF, EGLN3, EGR1, EGR3, ELAPOR1, EML6, ENDOU, ENTHD1, ENTPD4, EPHX1, ERC2, ERCC6L, ERLIN1, ERLIN2, ERO1B, ESF1, EXTL1, FABP3, FABP7, FAM111B, FAM13B, FAM151B, FAM174B, FANCB, FBXO10, FCGR2A, FCRLA, FEN1, FES, FGL2, FILIP1, FMNL1, FNIP2, FRMD4B, FSTL1, FSTL4, FYTTD1, FZD6, GALNT3, GALNT6, GAPDHS, GCH1, GCNT3, GDF11, GDF15, GDPD5, GHR, GIMAP5, GINM1, GINS4, GJB1, GNG5, GNS, GPAM, GPR146, GPR19, GPR65, GPSM3, GPX3, GRAMD2B, GRAP, GRB14, GRK3, GYG2, HABP4, HAS2, HASPIN, HELLS, HEXB, HINT1, HJURP, HLA-DMA, HLA-DPA1, HMGB2, HMGCR, HMGCS1, HMMR, HNF1A, HOGA1, HOXD1, HPDL, HPGD, HSD17B7, HTR2B, HTR3B, HTRA3, IDI1, IGFBP2, IGLON5, IGSF8, IL11RA, IL2RB, IL33, IL7R, ILDR2, INIP, INSIG1, INSL4, IP6K3, IQGAP3, ITGA7, ITGAX, ITIH3, ITK, JAZF1, KCNAB1, KCNJ10, KCNJ13, KCNN3, KIAA1210, KIF16B, KIF1A, KIF21B, KIF4A, KLF15, KRT23, KRT79, KTN1, LAMB3, LDB3, LGI3, LIMS2, LINS1, LIPG, LMNB1, LMOD1, LMTK1, LNP1, LOX, LPAR6, LPIN1, LRRN4CL, LTK, LY96, LYPLA1, MAG, MAP1B, MAP7D2, MARCHF3, MBP, MCAM, METTL9, MGAT4A, MNMIP1, MPZ, MS4A7, MSMO1, MTTP, MYO7A, MYO7B, MYOZ1, MYOZ2, NARS2, NCALD, NCKAP1L, NES, NFIA, NIN, NINJ2, NLGN1, NMU, NNAT, NOSTRIN, NOTUM, NRTN, NUF2, NYNRIN, OIP5, OPRD1, OPRK1, OR2AT4, ORC6, OSTM1, P2RY1, PAEP, PCSK9, PDE1A, PDE1B, PIK3AP1, PIMREG, PKD1L1, PKLR, PLA1A, PLCE1, PLCL1, PLEK2, PLK4, PLN, PLSCR4, PLXNC1, PM20D2, PMP2, PNLIPRP3, PNPLA3, PNPLA8, POC1A, POLQ, POU2F2, PPAT, PPEF1, PPP1R14C, PPP1R1A, PPP1R3A, PREX1, PRKCH, PRL, PRODH, PRR11, PRRG1, PRSS3, PTGS1, PTPN7, PURB, PYROXD2, RAB32, RAB38, RAC2, RAD51AP1, RAD54L, RAD9A, RAP1GAP, RARB, RASA2, RASGRP3, RCOR1, RGS1, RMND5A, RNF157, RPH3A, RPN2, RTF1, RTN4R, RXYLT1, S100A1, S100B, SCARA3, SCML1, SCN5A, SCUBE3, SEC14L5, SEMA3A, SEMA5A, SEMA6A, SEMA6D, SERPINA1, SERPINF1, SFTPC, SGCA, SHC2, SIM1, SLAMF8, SLC16A10, SLC19A2, SLC19A3, SLC25A48, SLC28A3, SLC35F5, SLC45A2, SLC4A4, SLC5A10, SLC5A4, SLC7A2, SLC7A3, SLC7A7, SLCO2B1, SLCO4A1, SMARCA4, SMPDL3B, SNAI1, SNAP25, SNCG, SNTG1, SNX4, SOX2, SP140, SPP1, SPTA1, SPTLC3, SPX, SRGN, SSX1, SSX5, ST6GALNAC1, STAM, STOX1, STRADB, SULT1C2, SYTL4, TCAF1, TCN1, TDRD15, TEX14, TEX30, TG, TGFBR2, TKTL1, TLCD2, TM4SF19, TMC8, TMCC2, TMED10, TMEM130, TMEM176A, TMEM181, TMEM59L, TMEM97, TMEM98, TNFRSF19, TNFRSF1B, TNFSF15, TNFSF4, TNS1, TPPP, TRIM63, TRIP13, TRPM1, TSPAN10, TSPO2, TTC39A, TTPA, TYRP1, UNC13A, UNC5CL, USP51, VAMP3, VAPA, VAV3, VEGFD, VNN2, XG, ZC3H12C, ZC3H13, ZFC3H1, ZNF367, ZNF703
